Source: Rummagene, which extracts columns of genes from supplementary tables. Genes are given as human symbols even where the study used another organism, and not in the table's order.

Genes (13): ACTB, CDH1, CDH2, ITGA2, ITGA6, ITGB1, ITGB4, LAD1, MMP1, MMP13, MMP14, MMP7, MMP9
Column: 12885_2020_7660_MOESM1_ESM.docx-0-Gene
Caption: initial incubation at 95 °C for 5 min; 45 cycles of 95 °C for **1**  Additional file 1: Supplemental Table 1. RT-PCR primer list

Paper: PMC7709356
